Paper: PMC6555769
Source: Rummagene, which extracts columns of genes from supplementary tables. Genes are given as human symbols even where the study used another organism, and not in the table's order.

Column: v1.xml-Table_7-Unnamed_0
Genes (26): ANKS6 CCDC39 CCDC40 CFAP53 DCHS1 DNAAF1 DNAAF11 DNAAF19 DNAAF2 DNAAF4 DNAAF5 DNAH11 DNAH5 EVC2 GALNT11 MKS1 NEK2 NEK8 NME8 NPHP3 ODAD1 ODAD2 ODAD3 ODAD4 PKD1L1 ZMYND10

Column: v1.xml-Table_8-Gene
Genes (19): ACTC1 CITED2 CRELD1 DCHS1 ELN GATA4 GATA6 GJA1 JAG1 MED13L MYH11 MYH6 MYH7 NOTCH1 NR2F2 PDGFRA SMAD6 TAB2 TBX20
